Paper: PMC7131892 (part 136 of 222)
Gene lists read by software from the paper's tables and supplementary files (Rummagene). Names were converted to human gene symbols, whatever the organism studied; row order is not kept.

Column: NIHMS1554664-supplement-Sup_DataSet_4.xlsx-GO_PD_FB-Unnamed_39
Genes (152): ABL1, ACAT2, ACOX3, AKR1C3, AKT3, AP1G2, BAX, BCAN, BCAS2, BIRC2, BIRC5, CACNA1A, CALR, CAT, CAV1, CCL2, CCND1, CDC25B, CDC37, CDKL1, CEACAM1, CFAP418, CHRD, CLASP1, CLDN7, CORO1A, CROCC, CTNNBIP1, CX3CR1, CXCL2, CYP7B1, DCAF12, DDX31, E2F1, ECD, ELOVL1, ERGIC1, FBXO11, FBXW7, FCHO1, FER, FGF8, FGF9, FGFR2, FOXD1, FRK, FZD4, GCKR, GFRA3, GP6, GRB7, GRIK5, GRK2, GSTP1, GTF3C5, HBG2, HIPK2, HMGB1, HOXA5, IFT54, IFT80, IGF2, IL1B, IL23A, IL40, INCA1, ING5, IRF4, KANSL1L, KIF24, KIF2A, KMT2A, LCE3E, LGI1, LIF, LRRK2, LSM8, MAPK14, MAPT, METTL14, MOB4, MOXD1, MTMR4, MYH2, MZB1, NAPB, NCBP2, NDUFS5, NLE1, NME5, NOD1, NOXO1, NR2E1, NUGGC, OGDH, OTOP1, PDHX, PEX1, PEX7, PGAM5, PIP4K2A, PLIN2, PLK4, PPARA, PPP2R2A, PRELID2, PRKAG2, PRSS37, PSME1, PTTG1, PYGO2, RNF112, RNF24, RPS6KA5, SERPINB7, SIRT4, SLC12A5, SLC17A6, SLC18A3, SLC25A10, SLC26A8, SLC27A2, SLC9A1, SLIT2, SNRPD2, SPAG5, SPX, SRSF4, SSBP1, STRADB, SUMO1, SUPT6H, SYT5, TAB1, TAL1, TCTN3, TECPR1, TFAM, TGFB3, TOR1A, TP63, TRPC4, TSG101, TUBA1A, TWIST1, UBA2, UBE2R2, UBR5, VPS37D, VPS9D1, XRN1, ZRANB3

Column: NIHMS1554664-supplement-Sup_DataSet_4.xlsx-GO_PD_FB-Unnamed_40
Genes (151): AARS1, ACSM2B, AIP, ANAPC11, ANXA1, AP5B1, ARG2, ARHGAP15, ARV1, ATXN2L, BIRC2, BLOC1S6, BTBD8, CCL24, CCR6, CCR7, CDC14A, CDC42, CEP89, CHTF18, CLSPN, COL7A1, COPS5, CPTP, CREB1, CRYAB, CRYZ, CYP27B1, DCXR, DRD2, DYNLRB1, EGR1, EPHB1, EXOSC6, EZH2, FBXO11, FCN1, FZD2, FZR1, GADD45B, GAPDH, GATA3, GCK, GLG1, GNA11, GRAP, GREM1, HACD3, HACL1, HADHA, HBEGF, HCK, HERC2, HIP1R, HOXB7, HOXC11, HSF1, HSPB1, ICAM1, IDNK, IFT140, IL1RAP, IL26, ILK, INKA2, ITK, KCNIP3, KPNA3, KPNA5, KPNB1, LCE1E, LGI1, LMBRD1, LPGAT1, LSS, MAP3K4, MAPRE1, MAPT, MAX, MT1F, MT3, MTOR, MUL1, MYO1C, NCF2, NFATC4, NHERF1, NOG, NRP1, NSD2, NUCLEOLIN, OGFOD1, OTUD4, PEX6, PFKFB2, PFKFB4, PIK3AP1, PLA2G7, PLAA, PLK2, POLE3, POLK, POLR3A, PPEF2, PPIA, PPM1H, PRIM1, PRKAA1, PRKAG2, PRKCZ, PRPF3, PSEN1, PTGS2, RAD21, RAX, RFXANK, RHOT1, RNF125, RNF4, SALL1, SEMA3A, SHLD1, SIN3A, SLC10A2, SLC25A1, SLC35F3, SNAP47, SNRPN, SRF, STK11, STRN, STX1A, STXBP3, SYT11, TEAD1, TEAD2, TECPR1, TIPARP, TNFAIP3, TNKS, TNKS2, TP53BP2, TRPC6, TUBGCP2, UMOD, VDAC2, VPS16, VPS35, VTI1B, VWF, WNT2

Column: NIHMS1554664-supplement-Sup_DataSet_4.xlsx-GO_PD_FB-Unnamed_41
Genes (145): ACTB, ADRM1, ALKBH5, ANXA1, AP2A1, AP2A2, AP3B1, ARF1, ATF1, AUH, B9D2, BAG2, BIRC5, C1QTNF3, CACNA1A, CAMK1D, CAPN3, CAPRIN2, CAV1, CBFA2T3, CBL, CCR2, CCT2, CDC42, CDKN1B, CHMP4B, CLCF1, CLN3, COP1, CPAP, DCP2, DDRGK1, DOCK9, DPYSL5, DYNC2I1, E2F1, EPS8, ESRRB, ETS1, F2RL1, FBXL15, FBXO2, FOLH1, GAB1, GCK, GLO1, GNAT1, GORASP1, GTF3C1, GTF3C2, GTF3C6, HNF1A, HOXB6, HPX, HSPA8, HTRA2, IL17A, INTS13, IRGM, KAT2A, KCNJ11, KDM6B, KIF22, KIT, KRT10, LAT, LEP, LHX2, LRP3, LRRK2, MACF1, MALL, MAP3K8, MAPK3, MB, MBP, METTL21C, MIB1, MT1H, MYH14, NCS1, NDST1, NDUFA3, NEK9, NFYB, NLRP1, NUDT1, NUTF2, PACRG, PDGFRB, PHACTR3, PICALM, PNKD, POPDC1, POU1F1, PPM1F, PRDX5, PRKAG2, PRMT1, PSMD5, PTBP2, PTPN6, PTPRC, PTPRO, RAD18, RAD23B, RAP1A, RELA, RGS11, RHO, ROCK1, ROR2, SEMA3C, SFRP4, SGF29, SHLD3, SIK2, SIRT4, SIX2, SLA, SLC18A2, SLC25A17, SLC26A6, SLC6A6, SOX9, SPRED2, STRA6, SUMO1, SYF2, TACSTD2, TAF5, TEP1, TERB2, TF, TNNI3K, TPI1, TRPS1, TUBG1, TWF2, UBA52, UBE2D2, VCP, VEGFA, WNT11, WNT3A

Column: NIHMS1554664-supplement-Sup_DataSet_4.xlsx-GO_PD_FB-Unnamed_42
Genes (140): ABHD17B, ACAT1, ACHE, ACOXL, ADORA2A, AIMP2, AK1, AKR1D1, ANGPT2, AP1G2, APOBEC1, ASH2L, ASPN, ATAD5, BRPF3, CARM1, CCL7, CCR9, CDC20, CEP250, CEP76, CHMP4A, CHORDC1, CHPT1, CNN3, CXCR4, CYP8B1, DNAJA1, DYRK1A, EHHADH, ENO2, ETF1, FAM161A, FBN1, FBXL20, FBXW5, FGF4, FGFR3, FN1, FSCN3, GLI3, GNAI2, GNAQ, GRAMD4, GSN, GSTP1, HAVCR2, HOXA9, HOXB5, HRG, IL17F, JOSD1, KAT14, KDM4C, KIF17, LCE1A, LSM1, LSM7, MAP2K2, MAP2K7, MAPK14, MED1, MEI1, MGRN1, MT1A, MTOR, MUL1, MYO1B, MYO1C, MYOG, NCF1, NDUFV2, NFKB1, NOS1, NOTCH1, NTSR1, P2RX4, P2RX7, PACRG, PANK2, PCNA, PDGFD, PER1, PEX11B, PHF19, PIK3IP1, PIK3R3, PIN1, PKN1, PKP1, PLN, PNPO, POLR1G, POLR3K, PPP2R5D, PPP3R1, PRKAA1, PRKACA, PSMC3IP, PTCH1, QKI, RANBP17, RAP1GAP, RBP4, RELA, RHOU, RIF1, RNF145, ROBO1, RPS6KA2, SACK1D, SFTPA2, SH2D6, SH3GL1, SH3TC2, SHC1, SIX4, SLC38A2, SLK, SOX6, SPG11, STX11, SYNDIG1, TBC1D5, TBK1, TBX3, TESC, TGFB2, TLE2, TOP2A, TPX2, TSC1, TSC2, TTF1, UNC5A, VDR, VEGFA, WBP4, ZNF175, ZPBP2

Column: NIHMS1554664-supplement-Sup_DataSet_4.xlsx-GO_PD_FB-Unnamed_43
Genes (137): ACACB, ACADL, ACE, AGO4, AMACR, AMPD3, APLP2, ARHGEF1, ASPM, ATAD2B, BAMBI, BASP1, BGLAP, BMP2, BMP5, BRSK1, CCL2, CCNY, CD28, CD36, CDC14B, CDK1, CENPX, CEP43, CHEK2, CHMP1B, CHRNA4, CHTF18, CHUK, CNTFR, COL4A1, CORO2A, CSK, CSNK1A1, DLG2, DNM3, DRD4, DVL1, ECD, EEA1, ELL2, ERF, ETS1, F11, FBXO7, FGFR1, FOSL1, FOXP1, GALK1, GNA12, GRAP, GTPBP4, HACL1, HBA1, HES1, HPCA, HSD17B4, IL4, IL6R, KANK1, KIF13B, LCE4A, LDHB, LEP, LHX8, LSM4, MAPKAPK5, MBIP, MFN2, MSH2, MYO1B, NDE1, NFYB, NKX2-1, NME5, NPRL3, NQO1, OPRM1, PAIP2, PAX2, PCARE, PDCD10, PEBP1, PLXNB1, POLR2H, PPARD, PPARGC1A, PPP2CA, PRDM16, PRRC2C, PSMC5, PTGES3, PTPN23, PTPRZ1, PYDC1, RAB3IP, RAMP2, RCOR1, RFC3, RFX3, RGCC, RNF167, RNF40, RPLP0, SCFD1, SCN9A, SEPTIN4, SETD1A, SLC11A2, SLC18A3, SLC2A8, SLC5A9, SLC8A2, SMARCD1, SMC3, SMU1, SNAI1, SNAP47, SPTLC1, STK35, SYT5, SYT8, TAB1, TAF4, TDRD6, TFAP4, TMED5, TMEM135, TOR1A, TRPC3, TRPS1, TYSND1, USPL1, WDR5, ZAP70, ZFYVE26, ZP3

Column: NIHMS1554664-supplement-Sup_DataSet_4.xlsx-GO_PD_FB-Unnamed_44
Genes (136): ACOX1, ADIPOQ, AGO2, AKT3, ANXA1, ASTL, ATP5MC2, ATXN3, BAAT, BIRC5, BLMH, BRAP, BTBD8, CACNA1A, CCAR2, CCDC66, CCL8, CCNF, CCP110, CD19, CDH2, CDK10, CDK8, CDKN1B, CEP152, CHST11, CPEB3, CRIPT, CYLD, DOC2A, DYDC2, EDN1, ENO3, EP300, ERRFI1, FABP4, FBLN1, FGF10, FGFR1, FN1, FYTTD1, GDF5, GNAO1, GNB3, GSKIP, GTF3C3, GZF1, HBM, HERC1, HMMR, HRG, HSD17B4, HSP90AB1, ICE1, IDE, IFT46, IFT54, IL5, INS, JAK1, JAK2, LAMP5, LCE2A, LDHA, LGR4, LMX1A, MAPK14, MCCC1, MED1, MOV10L1, MTERF4, MUL1, MYO5C, NDUFB1, NFYC, NLRC4, NR4A3, NYAP1, P2RX7, P3H2, PABPC4, PARP14, PARP2, PAX4, PFKFB2, PFKFB4, PIKFYVE, PIWIL2, PNKD, PNPLA8, PRKAR1A, PSMA3, PTPN2, RAB10, RAPGEF1, RBL1, RBP5, RIMS1, RND2, S100A12, SCP2, SEC24D, SEPTIN4, SETDB1, SFRP1, SIX1, SLA, SLC52A3, SLC5A6, SLC6A4, SMAD5, SMC2, SNCA, SNRPA1, SNRPD2, SORT1, SPARC, SPG7, STK25, SYCE1, SYT11, TADA1, TBCCD1, TBR1, TDRKH, TGFB2, TLR4, TMEM106B, TNFRSF4, TUBA4A, UBAC2, UBR5, UBTF, UQCRQ, VAC14, VEGFA

Column: NIHMS1554664-supplement-Sup_DataSet_4.xlsx-GO_PD_FB-Unnamed_45
Genes (132): ABL1, ADRA2A, AGBL5, AKAP9, ALDOB, ALDOC, AMHR2, ANXA3, AP2A1, APOA1, APOC1, APOH, ARHGEF10, ARTN, ASRGL1, BAG2, BMP2, BMP5, BMP7, BRD1, CAMTA2, CASP1, CBFA2T3, CBL, CCDC66, CCL1, CCN2, CCNE1, CCR1, CCR7, CD209, CD59, CDK5RAP3, CGNL1, CHCHD3, CLASP1, CST7, DLD, DNAJB2, DOC2A, DVL1, EML1, EPRS1, ERP29, ESYT2, FAM20A, FAP, FBXW11, FETUB, FN1, FOXD1, FPR2, GGA2, GNAS, GPLD1, GRIA2, GSTP1, GTF3A, HBE1, HIF1A, HMGCR, HSD17B13, HSPE1, HYAL1, IDH1, IFT54, IL12B, IL40, JAM3, LCE2C, LDB1, LIF, LRRK2, MAS1, MDM2, MECR, MEN1, MYO7A, NAA11, NCK1, NDST1, NDUFA12, NEURL1, NHERF1, NLRP1, NOG, NR4A3, PELI3, PIK3CD, PNPLA8, POC1A, PPM1G, PPP1R9B, PREX1, PRF1, PRPF4, PSEN1, PSMC2, RAC2, REPS1, RHAG, RHOQ, RILPL2, RLBP1, ROPN1B, RP1, RPL5, SERPIND1, SH3GL1, SIRT1, SLC2A8, SLC32A1, SLC38A4, SMAP2, SMARCA4, SMYD2, SNAPC3, SNRPB, SP100, STX11, SYK, TBC1D20, TCF7, TGFB1, TOP6BL, TRIM72, UBE2W, UNCX, USH1G, WNT5A, ZFP36L1, ZRANB3

Column: NIHMS1554664-supplement-Sup_DataSet_4.xlsx-GO_PD_FB-Unnamed_46
Genes (129): ABL1, AEBP1, ANGPT2, APOE, ARRB1, ATAD1, ATF4, BRAF, BST1, CAB39, CAMKMT, CDC42, CEP112, CERKL, CHMP4C, CLU, CNRIP1, COPB1, CRMP1, CTDNEP1, CTTN, CXCR2, DDX6, DLD, DNAH1, DNAJC6, EDN1, ELP4, ESRRB, EXOSC6, FBXO9, FOXP1, GATA3, GEMIN5, GNA11, GNA13, GREM1, HBG1, HNRNPA2B1, HOXB7, HPCA, HSD17B3, HTR2A, IL1B, IL4, IL6, ITGB1BP1, KAT2A, KAT2B, KAT6B, KIF11, KIF1C, LAMP3, LCE2D, LEF1, LEMD3, MAPT, MDFI, MEF2C, METTL3, MGST2, MLH1, MTOR, MTX2, MUL1, MYH1, MYH14, NAAA, NCOR1, NDN, NDUFA6, NFKB1, NLRC4, NPC1, NRP1, OGG1, P2RX6, PACRG, PEX13, PEX5, PHGDH, PICK1, PIK3R2, PLPPR5, PML, POLN, PPP1R9B, PPP3CB, PRKAA1, PSMC1, PTEN, PTK6, PTPN2, RFFL, RHOA, RHOU, RPAP2, RUSC1, SCAMP1, SEMA4C, SLC15A4, SMAP1, SMC3, SMO, SNAP47, SNAPC4, SNRPB2, SNW1, SOCS3, STAU1, STK11, SYCP3, TACSTD2, TAF1L, TEX10, TGS1, THBS1, TNPO2, TP53BP1, TRIM16, TTBK2, UBR5, UBXN1, VPS36, WFIKKN1, WFS1, WNT11, WNT3A, ZDHHC2

Column: NIHMS1554664-supplement-Sup_DataSet_4.xlsx-GO_PD_FB-Unnamed_47
Genes (129): ACO1, ADIPOQ, AEBP2, AKAP3, AKR1C1, ANAPC10, APOA1, ARF1, ARRB2, B4GALT1, BBS4, BIRC2, BRAF, BRPF1, C3, CACNA1A, CBFB, CCND1, CCR3, CDC34, CDKL2, CHD5, CIDEA, CLIP3, CLTC, CMA1, CMPK2, CPEB1, CPNE3, CRYL1, CXCL10, DNM1L, DNM3, EEF1B2, EFNA1, EIF4G1, ENAM, EPHA8, ERBB4, ERCC4, FBXL4, FBXO24, FGF1, FGF8, FMO2, GAP43, GATA3, GBX2, GINS2, GNG13, GPR21, GTF3C4, HAUS8, HBD, HDAC5, HMOX1, HSD17B3, IDH1, IL10, IL17A, IL1R1, IL5, INPP5F, KCNJ2, KIF1A, KIF5A, KIFC3, LCE3B, LZTS2, MAPK1, MAPKBP1, MET, METTL21A, MPP2, MYH3, MYL12B, MYOG, NDE1, NFATC1, NRDC, OSBPL8, PEX16, PFKFB4, PFKL, PIK3R2, PLA2G12B, PLAA, PLPPR5, PPARG, PPARGC1A, PRKAG2, PRKCZ, PSMB5, PTK2, PTK2B, PTPRC, RCOR1, RPS6KA5, S1PR2, SH2B2, SIRT1, SLC24A4, SLC25A15, SLC27A2, SNRPN, SNX5, SPAG5, SPATA22, SRF, SYNJ1, TAB1, TAL2, TBC1D12, TBCC, TF, TFEB, TLR9, TMEM67, TNS1, TOMM40, TRIB3, TRIM24, TWSG1, TYRO3, VMA22, WT1, XPR1, ZNF143, ZW10

Column: NIHMS1554664-supplement-Sup_DataSet_4.xlsx-GO_PD_FB-Unnamed_48
Genes (127): ACAT2, ADA2, AGO2, AGT, AKR1C3, APOE, ARFGEF2, ARNT, ARRB2, ASAP3, ATF5, ATP5IF1, B4GALT1, BAG2, CCNT2, CDK5RAP1, CEACAM1, CEP295, CLASP1, CNTD1, COQ3, CRABP1, CRK, CRYAB, DCUN1D5, DLX1, DUSP1, ECD, EPB41L5, FAT4, FGF8, FKBP1B, FPR2, FRG1, GAS6, GLI3, GNAT3, H3-3B, HAND1, HBB, HCLS1, HMOX1, HSD17B4, HSP90AB1, HSPA2, HSPD1, HYAL2, IL18R1, INSR, JAK2, KAZN, KIR2DL4, LAMB2, LDHA, LGI1, LIMK1, LSM7, LXN, MADD, MAP3K12, MAP3K20, MAP4K4, MAPK3, MIEF1, MLX, MYH8, NAB2, NAV3, NLRP12, NOX4, NR3C1, NR4A1, NRP1, NSD2, OPTN, OSBPL10, P2RY12, P3H4, PATL2, PDGFB, PDHX, PEX5, PLIN3, PNPLA2, POLR1B, POMC, PSMD14, PTPN1, PXDN, RHOQ, RNF187, RPA1, RPS27A, RTN2, RTRAF, SCNN1A, SEC13, SERPIND1, SETD7, SHLD3, SIRT1, SKP1, SLC13A5, SLC18A2, SLC27A2, SLC38A7, SLC7A8, SNAP47, SNCA, SNRPF, SNW1, SRMS, SZT2, TAF6L, TBL2, TOP2B, TRIM37, TRPV6, TUBG1, TXN, UBE2B, UBE2R2, UBE3A, UGGT1, VEGFA, WNT5A, YY1

Column: NIHMS1554664-supplement-Sup_DataSet_4.xlsx-GO_PD_FB-Unnamed_49
Genes (125): ABCB9, ABCC1, ACOT7, ACOX2, ACRBP, ADH4, AGO2, ALDOB, APP, ARHGAP28, ARHGAP32, ARMS2, ARPP19, ARRDC3, ASF1A, BAMBI, BCL2L13, BMAL1, C2CD3, CABIN1, CCL11, CDKN1B, DCPH1, DDT, DHH, DIPK2A, DLX4, DMRTC2, DOC2A, DRC9, DROSHA, ECPAS, EDN1, EP300, EPHX2, FCGR2B, GAPDH, GIMAP7, GNA13, GSTP1, GTF2F1, HDAC4, HSPA9, HYAL1, ID4, IGFBP5, IL1A, IL6ST, ITPK1, KAT2A, KLF4, KLHL42, LAMB2, LCE1B, LGMN, LRRC4, MCMDC2, MEF2C, MR1, MSH6, MTOR, MYC, MYH10, NCOR1, NCR1, NEURL1, NFKBIA, NHERF1, NMT1, NPHP4, PANX1, PCDH12, PCNA, PDGFA, PELI2, PFKFB2, PIK3CA, PKLR, PLCG1, POLR3D, PPM1A, PPP3CC, RAC3, RASSF1, RER1, RNF19B, RNF2, RRAGC, SDF2L1, SEC61B, SENP1, SETD1B, SETD6, SH3GL2, SHE, SLC16A3, SLC27A2, SLPI, SMAD7, SNCA, SNRPA1, SRC, STX3, SULT2B1, TACR1, TDG, TF, TGFB2, TGFBR1, TGM3, TIMM10B, TMED2, TMEM106B, TMEM108, TNK1, TNKS2, TRAIP, TRPC1, TUBE1, TXN2, TXNL4B, UBC, USP38, YEATS2, ZBTB1

Column: NIHMS1554664-supplement-Sup_DataSet_4.xlsx-GO_PD_FB-Unnamed_50
Genes (124): AK7, ALDOA, ALKBH1, ARAP3, ARF1, ARHGAP1, ATP6V1G3, BRAF, C14orf39, C5AR1, CA2, CCL19, CCL20, CCR6, CDC14A, CEP120, CEP162, CPT1C, CRYZL1, CUL2, CXCR6, DELE1, DKK1, DNAJB9, DNAJC3, DVL1, DYNLL1, ECHDC2, EFNB2, EIF2B5, ENPP1, EPHX2, EREG, FBXO2, FLRT3, GAB1, GALNTL5, GBP1, GBP5, GMIP, GNG13, HES1, HIF1A, HIP1R, HMGN1, HNF4A, HSP90AB1, HSPD1, IL1A, IL2RA, INTS11, ITGB2, JAK2, KIF2A, KYAT3, LGR4, LIN7C, MACROH2A1, MAD2L2, MAEL, MAPRE3, MBD2, MEAF6, MEF2A, MYO18B, NFKB1, NSD3, PASK, PCK1, PDE8A, PDGFB, PDPR, PELP1, PEX6, PML, PNPLA1, POLR1C, PPP2R3C, PRDM13, PRKAA1, PRKAR1A, PROCR, PRODH, PRPF4, PRRT2, PSME2, PTPN11, RBX1, RFC3, RGS2, RIPK1, ROBO1, SEPTIN11, SESN2, SLC27A2, SLC4A10, SLIT3, SMAD5, SMARCA4, SPRR2B, STAR, STK11, STRN, STX17, SUFU, TBC1D10A, TBC1D30, TFAP2A, TIMP3, TNFRSF11A, TPI1, TPX2, TRPV4, TXNL4A, TYSND1, UBE2I, UBE3A, ULK3, USP50, WDR62, WNT11, XPO5, YES1, ZFP36L1

Column: NIHMS1554664-supplement-Sup_DataSet_4.xlsx-GO_PD_FB-Unnamed_51
Genes (121): ACKR3, ACOT7, ADIG, AHI1, AKT1, AP3S2, APOA1, ARHGEF2, ATM, BBS2, BCL6, BIRC6, BMP7, BMP8B, CACNA1A, CAPRIN2, CCDC97, CCL20, CCNY, CD36, CD40, CHD8, CHGA, CLOCK, CLSPN, CMTM6, CNOT2, CNTROB, CPLX1, CYP11A1, DCLK2, DCXR, DEFB104B, DHRS4, DLD, DNAJB2, DNMT3L, DOC2A, ENO2, ENTPD5, EP300, EPHA5, ERLIN2, FAT2, FBXL20, FBXO6, FGF10, FGF7, FOXD1, GCAT, GLO1, GLRX3, GNG11, GPR157, GRB2, HK1, ID1, IDI2, IL18BP, INS, IPPK, KAT2B, KAT8, KCNC3, KIF22, KPNB1, LCE1C, LMAN1L, MACF1, MACROH2A1, MAP3K13, MAP3K4, MEIOC, MIF4GD, MINDY2, MRPS7, MYH3, MYO1G, NAA15, NCOR1, NDUFS3, NKX3-2, NSFL1C, NT5C3A, NTMT1, PACRG, PALM, PAX2, PDPK1, PFKM, PIGR, PIK3CA, PLEK, PPIL1, PPM1F, PSMA7, PTK2B, RAD17, REST, REV1, RGS1, RGS4, SELENOP, SELENOS, SERPINA4, SIGIRR, SLC10A6, SLC17A7, SNAPC5, SPN, STON1-GTF2A1L, TIMM17A, TMEM102, TOM1L1, TSC2, TULP1, TYRP1, UBB, WDR48, YY1, ZNF639

Column: NIHMS1554664-supplement-Sup_DataSet_4.xlsx-GO_PD_FB-Unnamed_52
Genes (120): ABCA2, ACOXL, ACTR5, AK5, ANO6, APEX1, APLP2, APOE, ASH1L, BIN1, CBFA2T3, CBX4, CCNY, CD28, CDAN1, CREB1, CSNK1D, CYB5R3, DNAJA1, DNAJC6, DNM2, DNMT3A, DSN1, DYNLL1, EEF1AKMT1, EGFR, EML2, ERBB4, ETFDH, FBXO2, FERMT1, FOXP1, GEMIN7, GHRL, GNGT1, GSKIP, HACD3, HIF1A, HNF4A, HNRNPR, HOXB7, HRNR, HYCC1, IL1R2, IL1RN, INHBA, KIF13A, KIFAP3, KLRC2, LDHB, LEPR, LGMN, LONRF2, MAK, MARK2, MNT, MTF2, NKX2-1, NLGN1, NME5, NOTCH1, NR4A3, NT5C, NUP88, OAZ3, ODF2, OSBPL1A, OTP, PALM3, PANK2, PCSK5, PDLIM4, PEAR1, PEX10, PFKL, PHGDH, PICK1, PKHD1, PLIN2, PMP2, POLR2L, PRKAA1, PRKAR2A, PSD2, PTPRN2, PXN, PYCARD, RAD51B, RFTN2, RGS17, RNF125, RRP8, SEPTIN7, SIAH2, SIX4, SLC1A6, SLC5A12, SMARCA4, SMARCA5, SNAP23, SNRPF, SOX2, SPP1, SRD5A1, STAT1, STAT5A, SYNJ1, TAF10, TGFB1, TGFB2, TIMM10, TMT1A, TNFAIP1, TNNC1, TRIM37, TRPC6, UBE3D, UST, WNT3, ZBTB16

Column: NIHMS1554664-supplement-Sup_DataSet_4.xlsx-GO_PD_FB-Unnamed_53
Genes (118): ABHD17B, ACADM, ACOX1, ACTL6A, ACTR3, AGAP3, AGXT, AK9, ANGPT2, APAF1, ARID1A, ASTN2, ATPSCKMT, AVP, BAX, BCL11A, BIRC5, CCL13, CDC42BPA, CDK5R2, CDK5RAP2, CISH, CKAP5, COMT, CRMP1, CSK, CYP1B1, DGKI, DGKQ, DLGAP5, DNAJC1, DRC9, DRD2, DSP, DYNC1I1, ELL3, ERBB4, EZH2, FBXO30, FES, HDAC5, HIF1A, HIP1, HSPA2, ID2, IL1R1, IL36RN, ING5, IVNS1ABP, KDELR3, KLRC3, KPLCE, LBR, LRP12, LTO1, MAF1, MAP3K1, MAPKAPK5, MGARP, MMP9, MVB12A, MYDGF, MYL12A, MYO7A, NDC80, NDUFA7, NF1, NFATC4, NHERF1, NLGN2, NLRP3, NME7, NOG, NRN1, NSRP1, NUDT12, NUMB, OR1D2, PAPLN, PHACTR1, PIF1, PLIN5, PNPLA3, PPP1R1B, PRKAA1, PTK2B, PTPN11, RGS10, RHOJ, RIOK3, RNF113B, RNF167, SCYL1, SDCBP2, SENP6, SLC1A5, SLC2A11, SLC2A13, SLC8A3, SMAD7, SNRPG, SOX6, SPAG5, TBC1D2, TEX19, TGFB3, TRIM46, TRIP13, TWIST1, TYSND1, UBXN2A, UNC5A, USP14, VAX2, WNT3A, ZDHHC3, ZNF675, ZPR1

Column: NIHMS1554664-supplement-Sup_DataSet_4.xlsx-GO_PD_FB-Unnamed_54
Genes (120): ABCD2, ACADS, ACP5, ADCY7, ARNT, AZIN2, BIRC7, BMP7, BRAF, BRF1, CAMSAP3, CBX8, CDC14B, CDC20, CDH2, CNOT7, CNTN2, CRIPT, CTNNAL1, DCTN3, DCUN1D2, DGKH, DGKQ, DLG4, DNAH1, DNAJB5, DRD2, EEF1AKMT3, ESRRB, FBXO39, FEZ1, FGD3, FGF9, FLRT3, FOXM1, FOXP1, FOXRED2, FXR2, FZD5, GATA2, GEN1, GNAI1, HEMK2, HKDC1, ICE2, IFNA6, IFT122, IL18BP, IL36R, IL5, INS, ITPR1, JAK2, KAT5, KDM4C, KDR, KIF11, KIR3DL2, LCK, LDHA, LORICRIN, MAEA, MED31, METTL14, MPL, MSH6, MT3, MTMR4, MYLK4, NCAPD3, NDE1, NFATC2, NFIC, NFKB1, NKX2-1, NNT, NR5A1, NUBP2, NUP98, P2RX7, PDYN, PEX10, PEX19, PKD2, PNPLA3, PSMC1, PSMC2, R3HDML, RAB18, RAD51D, RFFL, RNF17, S100A14, SEMA3A, SFRP1, SGPP1, SH3BGR, SLC1A1, SLC5A10, SLIT3, SMAD7, SNCA, SNRNP200, SNRPG, SORT1, SRF, STK11, STX3, SYDE2, SYT12, TCF3, THRSP, TNFAIP3, TRIM6, UBQLN1, UQCRC2, VLDLR, WNT4, YEATS4, ZPR1

Column: NIHMS1554664-supplement-Sup_DataSet_4.xlsx-GO_PD_FB-Unnamed_55
Genes (118): ABITRAM, ABL1, ACOD1, ACOT7, ACTN1, ADIPOQ, ADNP, AP1S3, APOE, ASH1L, AVP, BDKRB1, BIRC7, BOLL, CAMK2G, CARD16, CAT, CBL, CBR4, CCND1, CDK5, CHRNA4, CLASP1, CLEC5A, CLPB, CNIH4, CSF1R, CXCL12, CXCL17, DNAJA4, DNAJC8, DRD3, DTL, DTX4, E2F1, ERP29, FBXL5, FGF4, FNDC5, GATA3, GBA1, GH1, GNAZ, HAUS2, HK1, HNF1A, IFNA8, IFNG, INAVA, KAT2B, KIF20B, KMO, LIN28A, LUC7L2, MAPK3, MYOD1, NAA20, NPEPPS, NPM1, NRG3, NRP1, OLIG1, OXT, PCSK4, PDGFRB, PDS5B, PEBP1, PEX13, PFKFB4, PIN1, PKLR, PLCL2, PLPPR3, POLR3C, PPARD, PPARG, PPP1R9A, PPP2R1A, PPP2R3C, PRDX1, PRMT2, PRR12, PRR9, PRRT2, PSMD7, PTEN, PTK2B, PTPRB, PYGL, RIT2, SDS, SHLD2, SIX3, SKIL, SLC16A1, SLC6A4, SLX4, SNAP29, SOCS2, SPP1, SRC, SRD5A1, STK25, STX19, SYT11, TGFB2, TGFBR2, THBS1, TNFAIP3, TRPM2, TUT4, UCHL1, USP15, USP33, VIL1, WNT3A, WTAP, ZMAT2

Column: NIHMS1554664-supplement-Sup_DataSet_4.xlsx-GO_PD_FB-Unnamed_56
Genes (116): ACOX1, ACTR1A, ADPGK, AGT, ALDOB, ANGPT4, APOE, ARHGAP32, ARID1A, ARTN, ASIP, ATM, AVP, BACH2, BIRC5, BLOC1S6, BUB3, CCNK, CCNT1, CDC6, CENPE, CEP63, CHMP2B, CLCN3, CLUH, CNIH3, CNTN2, CPLX1, CSNK2A1, CUBN, CWC15, DAB2, DBH, DBNL, DDX4, DNAJB2, DNAJC5, DPY30, DYNC1I2, DZIP1, EGR1, EPB41L4B, ERLIN2, FOLR1, FOXO3, FOXP1, GADD45B, GBP3, GRIA4, GSK3A, GUK1, HAND2, HFM1, HMGB1, IFI16, INO80C, ITGAV, ITSN2, KAT2A, KDR, KSR1, LHX4, LRP8, LUC7L2, MACF1, MAPK8IP1, MAPK8IP3, MAPT, MSL2, MTOR, MYO9B, MYOG, NETO1, NPRL2, NTRK1, NUP107, NUP93, PEX2, PITPNM1, PKN1, PLA2G2F, PLS1, PPARG, PRKCG, PROM2, PTCH1, PYDC2, RHOB, RPH3AL, SAE1, SCD, SDE2, SLC28A1, SMAD7, SMARCC2, SMARCE1, SNX9, SOCS4, SPRR2E, SPTLC2, SRD5A1, SRP54, STYXL1, SYCP2, SYNJ1, SYT12, TACR1, TNFSF18, TOM1, TP53I3, TRAF4, TRIM3, TUBE1, UBE2B, USP10, WFDC1

Column: NIHMS1554664-supplement-Sup_DataSet_4.xlsx-GO_PD_FB-Unnamed_57
Genes (116): ACE, ACVRL1, ADORA2A, AIM2, ALDOA, APOA2, APOC1, BUB3, C1QTNF2, CACNG2, CAPRIN2, CCL22, CD244, CDC42EP1, CDK6, CERS2, CRCP, CRKL, CST9L, CTSZ, CYP17A1, DHX57, DLG4, DNAJB9, DOCK10, DRD1, EEFSEC, EFNA4, EHD1, EPB41L5, ETAA1, EVPLL, EZH1, FARP1, FCHO2, FOXF1, FRS2, GAK, GBP1, GEMIN6, GHSR, GOT2, GPD2, HCRT, HK2, HTR5A, IL1B, IRAK3, KCTD2, KDM5A, KIAA0753, KIF21A, LAT, LYN, MAP2K7, MAPK13, MAPK14, MUL1, NCF2, NCOR1, NEDD1, NF1, NFKBIA, NLGN1, NOL11, NR2E1, NUBP2, NUDT19, NUP188, OBSL1, ODF2, PARP2, PAXIP1, PCM1, PDIA6, PEX19, PIK3CA, PIKFYVE, PIWIL2, PLPPR3, PTBP3, PWP1, PYGB, RANBP1, RBBP6, RNASEL, RNF141, RPL5, RUVBL1, SATB2, SEH1L, SEPTIN5, SIGMAR1, SLC45A3, SLC6A4, STARD13, STK11, SYNGR1, TAF1C, TECR, TFPI2, TIMM29, TM9SF4, TMEM135, TNFSF11, TP53, TRIB3, TRPV4, UHMK1, USP25, USP31, WDR62, WDR82, WRAP53, YAP1, ZNF423

Column: NIHMS1554664-supplement-Sup_DataSet_4.xlsx-GO_PD_FB-Unnamed_58
Genes (114): APOE, BBS4, BRDT, BST2, CAV1, CBL, CCDC88A, CCL17, CCP110, CCR2, CD46, CDC14A, CDK7, CDKN2C, CDO1, CEBPA, CHMP4B, CSNK1D, CST3, CST9L, CWC22, DDHD2, DLG1, DNAJB1, E2F1, ECD, EFHC1, EFNA3, EFNA4-EFNA3, EGR1, EME2, EPHB1, ERLIN2, ETS1, FABP1, FBP2, FGFR1, GATAD2B, GREM1, HACL1, HAND1, HAO1, HAX1, HK3, KIF15, KYNU, LMX1A, LSM11, MAPK1, MAPK14, MEFV, MLH3, MMS22L, MTAP, MTOR, MUL1, MYH2, NAT8, NECAP2, NEIL1, NLGN2, NRXN1, NUP62, PARD6A, PCLO, PDE5A, PEDS1-UBE2V1, PEX11A, PEX13, PFKM, PHKG2, PIK3CA, PIK3CG, PLIN5, PLTP, PRMT9, PTGIS, PTPN6, RAB23, RAC1, RBL2, RBM38, RNF112, ROBO2, RPS3, RPTN, RSPH1, SGF29, SIAH2, SIRT1, SLC11A2, SLC16A3, SLC18A2, SLC2A8, SLC45A1, SLC75A1, SNAP25, SOX4, STARD9, STRIP2, STX3, SUPT6H, TACR1, TBC1D10A, TFAP4, TM7SF2, TNFRSF11A, TNFSF10, TP53, TRIP11, TSG101, USF1, USP16, ZC3H12A

Column: NIHMS1554664-supplement-Sup_DataSet_4.xlsx-GO_PD_FB-Unnamed_59
Genes (111): ABCG1, ABHD17C, ABL1, ACOX2, ACTL6B, ACVR2A, AK5, ANXA1, ATM, BMAL1, BRF2, CAV1, CCDC181, CDC16, CDC7, CEP131, CHMP5, CHP1, CNN3, CORO1A, CST3, CST4, CYP2E1, DMAP1, DNAJC5, DNM2, DNMT3A, DSTN, DYRK1A, EDN1, F2RL1, FETUB, FLRT3, FNTA, FOLR1, FOXO1, GATA4, GGT5, GLYR1, GOLGA4, GSS, HES1, HIP1R, HSPB1, HSPD1, IDH3B, IFNAR1, INHBA, KCTD10, KIF27, KIFC3, KMO, KRAS, LCE1F, LDLRAP1, LGR5, LSS, MAPK14, MEIOB, MKLN1, MLH1, MYH10, NCKAP1L, NECAB2, NLN, NOP53, NSD2, NTPCR, OLIG2, PDGFB, PDSS1, PFKL, PLAT, PMVK, PPARG, PRDM9, PRKAA2, PRPF18, PTGIS, PWP1, RAB23, RAB3GAP1, RAB6C, RBPJ, RBPMS, RPL23, SH3BP1, SH3GL3, SHANK3, SLC5A2, SLC6A20, SNAI1, STUB1, STX3, SURF4, SYCE1L, SYK, SYT12, TBCD, TBX18, TBX6, TENT2, TFAP4, TH, TMCO6, TRPM4, TTC3, UBE2L6, WDR4, ZFYVE27, ZNF345

Column: NIHMS1554664-supplement-Sup_DataSet_4.xlsx-GO_PD_FB-Unnamed_60
Genes (107): ABCA1, ADNP, AHCY, AK9, AKT1, APTX, ARRB1, ATAD2B, ATP6V0E1, BABAM1, BTBD9, CACTIN, CBX8, CDK9, CKS2, CNIH2, CNTF, CST4, CYP17A1, DEPDC5, DLG4, DNAJB2, EPHA5, ESRRB, FBXO9, FDXR, FGF20, FLI1, FOLR3, GCM2, GGT1, GNAT2, HFM1, HSPB1, IGF2BP3, IL22RA1, IMMP1L, IMPACT, INHA, INHBA, KCNIP3, KIF20A, KIF2B, KL, KMT5B, KSR1, LSM6, MACF1, MAP3K20, MPC2, NDFIP1, NFKB2, NLRC4, NPHP3, NRP1, NSD1, NSG1, NUP155, P2RX4, PCK1, PFKFB2, PGAM2, PLAA, PLK4, PRKAG2, PRKCG, PRRT2, PSMC3, RABL2B, RAD17, RARA, RBM14, RBP7, RNF111, ROBO1, SDC1, SERPINH1, SFRP1, SIK3, SIRPB1, SLC27A4, SLC45A2, SNRPD1, SOD1, SPACA1, SPAG5, SPRR2A, STMN1, STUB1, STX1B, SUMO2, SYCP3, SYNJ1, TAB1, TAF7, TKT, TOX3, TRADD, TRPS1, TTBK2, UBB, UBE4B, UQCRQ, WEE2, ZDHHC5, ZP3, ZW10

Column: NIHMS1554664-supplement-Sup_DataSet_4.xlsx-GO_PD_FB-Unnamed_61
Genes (108): ACAP2, ACMSD, ADNP, AGXT, AP2M1, AP3S1, APOE, ARHGEF18, ARNT, ATP9B, BACH1, BCL6, BTBD18, CAMSAP3, CAPN10, CBX4, CD34, CDC6, CDK5, CDKN1A, CHAF1B, CHMP1B, CPLX1, CST3, CXCL6, DHODH, DNM1L, DTNA, DYRK1A, ENY2, ERCC2, FBP1, FBXL4, GFRA3, GNMT, GPI, HAX1, HKDC1, HSD17B4, HSPD1, IREB2, ITPKA, KIF3A, KLF4, KLHL22, KMT2D, LIMK1, LRRK2, MACROH2A1, MAPK13, MED1, MEFV, METTL21C, MFSD2A, MPPE1, MYO1F, MYOG, NAA38, NCBP1, NCKAP1L, NLGN1, NLRP1, NPHP1, PEX11A, PIN1, PMVK, PPA2, PPM1F, PRDM9, PRKAA1, PROX1, PSEN1, RB1, RGCC, RPGRIP1L, RPS19, SENP3, SEPTIN5, SERPINE1, SGSM3, SH3GL1, SIAH1, SIRT6, SLC1A2, SLC25A1, SLC6A18, SLIRP, SLU7, SMAD3, SOX9, SPINK5, SPRR2F, SRRM2, STARD4, SYT11, TARBP2, TFPT, TGFBR2, TIMM8B, UBE2D2, UBXN11, VAPA, VAX2, VIL1, WFDC2, WNT5A, WRAP73, ZNF451

Column: NIHMS1554664-supplement-Sup_DataSet_4.xlsx-GO_PD_FB-Unnamed_62
Genes (107): ABCA1, ACKR3, ACOX2, ACTN2, AKT2, AMH, AMN, APOA1, ASPN, ATP1A1, B4GALNT1, BAG3, BDKRB2, BIRC7, BRD4, BRD8, CACNA1H, CD320, CDC40, CENPS-CORT, CIAO3, CIART, CMTM8, CRYM, DHH, DIAPH1, DNAJA4, DOCK8, DPYSL5, ECD, ELAPOR1, EQTN, FGFBP1, FLRT3, FOXA2, GGTLC2, GSTK1, HAUS6, HIP1, HK1, HMOX2, HOMER2, HSPG2, HYOU1, IGFBP2, IL1B, INHA, KDM3B, KIF2C, KPNA1, KPNA3, LRP4, MAP3K1, MED25, MEF2C, MVB12B, NDC80, NDFIP1, NLGN1, NOD2, NTRK2, NUMB, ODAPH, OSGIN1, OVOL2, PCLO, PCMTD1, PEMT, PGM2L1, PINK1, PKLR, PPP3CA, PRKAR2A, PRKCI, PRPF18, PRRX1, PSME1, PTMS, PTPN22, PTPRS, PTTG1, PYCARD, RAB6B, RANGAP1, RBM15, RNF7, RUVBL2, SH3BP1, SLC2A5, SLC30A3, SLC4A2, SLC67A1, SPECC1L, SPINT3, STX19, TAF8, TEC, TPX2, TRA2B, TRIM21, TSC1, TYSND1, USP33, USP42, USP8, WNT1, ZFAND2B

Column: NIHMS1554664-supplement-Sup_DataSet_4.xlsx-GO_PD_FB-Unnamed_63
Genes (107): ABCA3, ACKR2, ADGRB3, ADPGK, AGT, AGXT, ALDOA, ANGPT4, ANKZF1, ARHGAP32, ARHGEF2, BASP1, BCL10, BMP4, CALM1, CAPZB, CARD8, CARM1, CCDC88A, CCN2, CDC14B, CDH2, CEP78, CGN, CLTB, CNNM4, CRABP1, CTSH, DDRGK1, DECR1, DPY30, DRD2, DUSP6, ECI2, ECT2, EGR1, EP400, EPPIN, ETV3, FABP4, FGF21, FLNC, FLRT1, GAK, GATA3, GPD1, GTF2B, HMOX1, HSCB, HSP90AB1, JADE1, KLF2, KLHL18, KSR1, LIF, LRRK2, MACROH2A1, MAPK1, MEI4, MFSD2A, MIMS2, NCBP1, NLRP7, NR1D1, NSFL1C, PFKFB2, PIAS3, PIK3R1, PRCP, PSMA2, PTPRC, RAD21, RECQL4, RFFL, RGS8, RHAG, RIN3, RSAD2, SACS, SEPTIN11, SETMAR, SF3B5, SFRP1, SLC16A9, SLC30A1, SLC45A3, SLC7A5, SNRK, SNRPD1, SNX17, STARD4, STUB1, TAF6, TAL1, TCP1, TESK1, TGFB1, TOMM70, TP53, TRIM5, UNC79, USP34, VPS28, VPS35L, WASF3, WHAMM, ZMYND15

Column: NIHMS1554664-supplement-Sup_DataSet_4.xlsx-GO_PD_FB-Unnamed_64
Genes (104): ABCB6, ABCD2, AHR, APLP1, ARHGAP5, ATP8B4, BAG3, BAG4, BIRC5, BLK, BMP4, BTBD9, C1QTNF2, CBLB, CBR3, CCL25, CCN1, CD2BP2, CD36, CEMIP, CER1, CHTF8, CNGA3, DBNL, DDIT4, DDO, DLAT, DMRTC2, DNM3, DVL1, DYNC1LI1, DYRK2, E2F8, EEF2K, EPHB1, ERRFI1, FABP1, G6PC3, GFUS, GPHN, GPS2, HADHB, HCRT, HK2, HTR1B, IL1B, INTS14, KAT2B, KLHL24, LGALS9, MAG, MAP2, MAP2K2, MAP2K5, MEGF8, MEI1, MELK, MORF4L1, MTF2, MVD, MYH10, MYO1B, NCAPH, NCF1, NKX2-1, NOG, OPRK1, PAK5, PDGFB, PIAS2, PLA2G1B, PLRG1, PPP3CA, PROX1, PTGIS, RAD51C, RBBP4, RIPK2, RPL35, SCAMP5, SCLT1, SDC1, SEPTIN7, SERPINE1, SIRT1, SLC22A2, SLC2A4, SLC6A5, SOAT2, SPPL3, SQSTM1, SYT12, TGFB3, TGFBR1, TRAF5, TRIM21, TRMT112, TTC28, TXN2, UNC45B, USP14, USP17L2, WDR82, ZEB2

Column: NIHMS1554664-supplement-Sup_DataSet_4.xlsx-GO_PD_FB-Unnamed_65
Genes (102): ABCD2, ABHD17C, ACOX2, ADAM15, AKAP10, AP2A2, ARFGAP1, ARHGDIA, ARPP19, ARRB1, ATP5ME, BAG4, C5, CALM1, CBFA2T2, CBFA2T3, CCND2, CD33, CDC50A, CDK5RAP3, CENPX, CHI3L1, CPAP, CSF1, CSNK1G2, DBF4B, DNAJC3, ELOB, ETV2, FBXO44, FDXR, GGH, GRIK5, GSK3B, GSTZ1, GSX1, HDAC1, HK3, IL37, ILK, INTS12, ITGB1, JAK2, KANSL3, LAPTM4B, MAL, MAP3K4, MAP3K7, MCRS1, ME3, MED1, MFSD2A, MINDY1, MUL1, MYH15, MYH9, MYO5C, MYOG, NPAT, NT5DC4, NUDT19, NUP210L, OPRD1, PAK1, PCM1, PER2, PEX5, PINK1, PLEKHB2, PPFIA3, PRKCD, PRKCE, PRPF8, PXMP2, PYDC1, RAC2, RER1, RGS10, RIGI, RNF19B, SEPTIN5, SF3B5, SKIL, SORBS3, SQLE, SSB, STAG1, STAT3, STK24, SUZ12, SYT15, TCF21, TCP11, THBS1, TLE4, TNFRSF10A, TRIM28, TYK2, UBXN1, VIRMA, ZFYVE27, ZNF281

Column: NIHMS1554664-supplement-Sup_DataSet_4.xlsx-GO_PD_FB-Unnamed_66
Genes (104): ABI1, ABL1, ACTR2, AJUBA, ANXA1, AP3M1, ARL2BP, AZU1, BMP2, CAMKMT, CASP2, CBFA2T3, CD109, CD207, CDC14A, CDK1, CLEC4M, CMPK1, CNIH2, CPLX3, CYLD, DAZL, DDX1, DNAH8, DPYSL5, DRD2, DUSP3, DVL1, EMX2, FAAP20, FASN, FBXO2, FGF2, FKBP8, FNBP1, FOXO3, FTCD, FXN, GATA3, GOLGA4, GPS2, GSR, HAUS1, HMOX2, IFIH1, IL6, ILK, IPO13, IQGAP1, IRAK2, ITSN1, LACC1, LGMN, LHX3, LSM3, MAGI1, MAPK7, METTL3, MT3, MTHFD1, MYO10, MYO7A, NABP2, NEK9, NUDT9, PDK1, PGLS, PIH1D1, PKN1, PPARG, PRKAR1A, PRKRIP1, PSPH, PTK2B, RAB3GAP2, RANGAP1, REL, RGCC, RNF138, RNF207, RUVBL1, SART1, SECISBP2L, SERPIND1, SETD3, SLC16A4, SLC25A12, SLC27A2, SLC2A13, SLCO2A1, STARD4, STARD5, STX19, THRA, TMF1, TNIP1, TOMM40L, UBA52, UCN, WDR5, WFDC1, WLS, WNT2, WT1

Column: NIHMS1554664-supplement-Sup_DataSet_4.xlsx-GO_PD_FB-Unnamed_67
Genes (105): ACVRL1, AIMP2, AMACR, AMFR, APOF, ATP6V0A2, AXIN1, BCL11A, BCL2L13, BIN3, CCL19, CCL24, CDC6, CLIP3, CNBP, CPLX3, CRY2, CST11, DCLK2, DLX5, EDF1, EDNRA, FBXO6, FGF7, G3BP2, GADD45B, GATA3, GDF5, GNAL, GRID2, GSS, GTF2A2, H2AZ1, HACL2, HIF1A, HSPBP1, IDH2, INSR, ITGA7, KIF5A, KIT, KLF12, LDB3, LEP, LOXL3, LRRC4, MAP3K7, MAP4K2, MAPK3, MAPK7, MAPKAPK5, MAS1, MEN1, METTL21A, NCOA5, NDC80, NIN, NRXN1, PARK7, PCLO, PCNT, PDCD5, PDP1, PFKFB3, PFKM, PHIP, PLEKHM2, PLPP5, PPIH, PPP1R37, PRKAA1, PRKAA2, PRKAR1A, PRMT1, PRMT3, PSMD3, RAB3A, RBP4, ROBO2, SCLT1, SEC24C, SENP2, SFRP1, SHC1, SLC16A5, SLC18A3, SMARCA2, SNRPD1, SNRPE, SNX10, STK11, STRA8, STX3, STX5, TLR4, TNNI3, TPP2, TRPC6, TRRAP, UBE2J2, UBXN7, USP8, VAMP2, VPS4B, VTN

Column: NIHMS1554664-supplement-Sup_DataSet_4.xlsx-GO_PD_FB-Unnamed_68
Genes (101): ADAM19, AHCY, AK4, AMTN, ANKK1, ARPC1B, ARV1, ATP1A3, AVPR1A, AXIN1, BTBD8, C5, C8G, CAV2, CDC14B, CDC23, CDKN2D, CHORDC1, CLSTN3, CRKL, CSE1L, CUEDC2, DECR2, DEK, DENR, DGKQ, DNAJB2, EBAG9, FBXO21, FBXO30, FOXO3, GATA3, GCDH, GPI, GPSM2, HOMER1, IL22, IL33, IL6, KIF18B, KIF5B, KLF2, KMT2D, LDHA, LMX1A, LRRK2, MAPK8IP1, MMP9, MSTN, MYO1E, NCAPG2, NPRL3, NRXN1, NSG1, OAZ1, OBSL1, P2RX7, PDLIM1, PDPK1, PF4V1, PFKM, PGK2, PLAT, PLPPR1, PLXNC1, POLE4, PROX2, PSMD11, PTH, RFC4, RGS2, RNF168, RPRD1A, RTRAF, SAA1, SEC24B, SEPTIN5, SERHL2, SESN2, SLC16A1, SLC60A2, SLCO3A1, SMN1, SMYD3, SNCA, SNRNP35, SRCAP, STAC2, STAT6, SYVN1, TBC1D10A, TBXT, TGFA, TIAL1, TMEM67, TMEM9, TOP6BL, TSKS, VAMP2, VPS11, VRK1

Column: NIHMS1554664-supplement-Sup_DataSet_4.xlsx-GO_PD_FB-Unnamed_69
Genes (99): ABL2, ACBD3, ACOT8, ADAP2, AKT1, ALK, ANKS1B, ATRIP, BBC3, BCL11A, BOLL, C1QTNF2, CAMK2G, CAV1, CBL, CD27, CD40, CDKN1A, CDKN1C, CDX2, CEP57, CRY2, CSRP3, DCLK2, DNAH3, DNAJB12, DNM1, DNM3, E2F6, ECE1, EHD1, ENDOG, EPO, ERMN, ERP29, FZD5, GAPDHS, GATA3, GPD1, GRIA4, GSK3B, GSTK1, HKDC1, HNF1A, IL6R, INSR, KAT2A, KDELR1, KDM3A, KIF24, LIF, LRPAP1, MAP1S, MAPK1, MAPK8IP3, MSH2, MYO6, NACA, NCAPD3, NDRG1, NSFL1C, ODF2L, PCLO, PDPK1, PDPN, PGAM2, PLAA, POU2F1, PPM1F, PPP1R9A, PRPF39, PRPF8, PSAT1, RAE1, RBP4, RGS4, RIPK2, ROR2, SELENOS, SIX1, SLC25A20, SLC25A22, SLC25A27, SMARCD3, SPINK2, SRRM4, TANK, TLR6, TNFAIP3, TOPAZ1, TRIM46, TSC2, UBAP1, UBE2B, UNC5B, URI1, WDR5, WNT3, ZFYVE27
